Paper: PMC7892878
Gene lists read by software from the paper's tables and supplementary files (Rummagene). Names were converted to human gene symbols, whatever the organism studied; row order is not kept.

Column: 41408_2021_430_MOESM1_ESM.docx-0-Target
Caption: cell suspensions from LN biopsies were isolated by mechanical disruption as described in online **supplementary material and methods**  Supplemental material and figures
Genes (16): PDCD1, CD69, BTLA, CD4, PTPRC, CD5, MME, TNFRSF14, CD2, IL7R, HAVCR2, CD274, CCR7, CD19, CD8A, LAG3
